Source: Rummagene, which extracts columns of genes from supplementary tables. Genes are given as human symbols even where the study used another organism, and not in the table's order.

Genes (95): ACTB, ADCY8, AGA, AKR1C1, AOX1, ATP5F1D, ATP5MC3, ATP6V1A, BUB3, C1QB, CACNA2D4, CALML3, CCND1, CD6, CD8B, CDH1, CKMT2, CRKL, CSF2RB, CSH1, CYP4A22, DDX39B, DUSP4, EXOSC10, FGF4, FYN, GGT5, GLI3, GNAI1, GSK3B, HLA-DPB1, HLA-DRA, HRAS, HSP90AA1, IDH1, IFNG, INPP5E, ITPR1, KLRC1, LAMB1, LCLAT1, LEFTY1, LTA, MAP3K14, MAPK8, MAPK9, MGRN1, MYH3, NFATC1, NFKBIA, NLRC4, NTN1, OR10J5, OSMR, PAK5, PDE6A, PDGFC, PIK3C3, PIK3CB, PIK3CG, PIK3R2, PLCB1, PLN, POLR2C, PRKCB, PRKCD, PROC, PTCH1, RALB, RAP1A, RHOH, RPS3A, SEC61A1, SERPINE1, SGCA, SGCG, SKP1, SLC18A1, SOCS3, SPHK2, SRC, STAT5A, STING1, TAS2R31, TGFB3, THBS1, TOMM40, TP53, TPM4, TRAF5, TRAF6, UGT2A1, UGT2B15, UGT2B7, YWHAH
Column: bt-30-1-98-supple2.xlsx-KEGG_pathways-ALDH3A2

Genes (89): ACTC1, ADCY6, ALDH1A2, ALDH3A1, AMH, AP3M2, ARAF, ATP5MC2, ATP6V1C1, ATP6V1E1, BCL2L1, BDKRB1, BMP8B, CACNG5, CALM3, CALML3, CCL16, CCND1, CD44, CHMP4A, CHP1, CLDN17, COL1A2, CSF2RA, CWC15, CYP1A1, DHRS4, DNAH1, E2F2, EDC3, FABP3, FBXW11, FGA, FGF1, FLOT1, GNAI2, GSK3B, H2AC12, HPGDS, HSPB1, IFNGR1, IL12B, IL1B, IL1RAP, IL20, IL3, INPP5D, ITGA8, ITPR2, KIR3DL3, KRAS, LAMA4, LCK, MAPK8, MSH3, MYBPC3, MYH2, MYH7B, NPFFR2, OCLN, OCRL, PAK1, PIK3C2B, PIK3R1, PIM1, PLCG1, POLR3A, PRIM1, PRKCA, PTEN, PYCR2, RAF1, RAP1A, RAPGEF3, RBX1, RPL10A, SGCA, SLC18A2, SOS2, TCIRG1, TJP1, TP53, TRADD, TRAF3, UCK1, UGT2B4, VWF, WNT16, YWHAZ
Column: bt-30-1-98-supple2.xlsx-KEGG_pathways-GALM

Genes (84): ACSL5, ADAM10, ADCY2, ADCY7, ADCY9, ADH7, ATP6V0C, ATP6V0D2, BBC3, C1QA, CACNG4, CAMK4, CCNB1, CCND2, CCNE2, CD7, CDC42, CDKN2B, COX6A1, COXFA4L2, CRK, CYP3A43, DCPS, DDB2, DDX23, EGFR, FABP5, FGF2, GNPAT, GPAT3, GUCY1A2, HCK, HLA-DQA1, HLA-DRB3, HSP90B1, IGSF5, IL1B, IL6, ITGA10, ITGA8, KLRC2, KRAS, L1CAM, LAMA5, LRRC4C, MAPK10, MAPK14, MET, MYH4, MYLK, ODC1, OR2H1, PDCD6IP, PDGFC, PI4KA, PIK3C2G, PIK3CA, PIK3CD, PIK3R2, PIK3R3, PIK3R5, PLA2G2C, PLCB3, PLCG2, PRIM2, RALA, RBX1, RPS27L, SERPINE1, SGCB, SYK, TAAR6, TAB2, TGFB2, TGFBR1, TP53, TPM3, TRAF2, UGT1A5, UGT2B17, UPB1, VEGFA, WNT16, ZYX
Column: bt-30-1-98-supple2.xlsx-KEGG_pathways-ALDOA

Genes (86): ACTN2, ADIPOQ, AK5, ARSA, ATP5MC1, ATP6V1B2, BCL2L1, BDNF, BMP5, BTK, CACNA2D4, CACNG2, CALM3, CAMK2A, CCND3, CD5, CDH1, CDK4, CDKN1B, CSNK2B, CYP1A2, DHRS4L2, FABP6, FAS, FGD1, FZD2, GNPAT, GP6, GSK3B, GSTK1, H3-3A, HLA-DQA2, IBSP, IFNB1, IL1B, IRAK2, IRF7, ITGA10, ITGB8, LDLR, MAPK11, MAPK12, MYH7, NEDD4L, NF1, NFKB2, NLRP3, NTSR2, PAK1, PAPOLB, PDGFA, PEX2, PIK3CB, PIK3CG, PIP4K2A, PLCB1, PLCE1, PLG, PLK1, PPP2CB, PRKCA, PRKCB, PRKCE, PRPF18, PTGDS, PXN, RAP1B, RASGRP1, RELA, RPS3, SEMA3C, SGCB, SH2B2, SMAD9, SSX2IP, TAP2, TGFB1, TH, TNF, TRAF2, TUBAL3, TXNRD2, UGT2B15, YWHAG, YWHAH, YWHAZ
Column: bt-30-1-98-supple2.xlsx-KEGG_pathways-DLD

Genes (82): ACTN3, ADCY1, ADCY5, ADCY6, APLNR, ARAF, ARHGDIA, ATP5PB, ATP6V1B1, BMP6, C1R, C2, CACNG2, CBLB, CCNB1, CDC5L, CDK4, CDK6, CHRM3, CMPK1, COX7A2L, CRKL, CSF2RA, CTNNA2, CTSD, CX3CL1, CYCS, CYP1B1, CYP2A6, DCP1B, EGF, FABP7, FGF22, FHIT, G6PC2, GAB2, GIT1, GMPR, GNA11, GNAI3, GNG7, HLA-DQB1, ICAM2, IL1R1, IRAK1, ITGA8, KIR2DS4, LAMB1, LEFTY2, LPCAT4, MAG, MAP2K2, MYH6, NLRP1, OR7G2, PDGFB, PIK3C2A, PIK3R1, PIK3R3, PIP5K1C, PLA2G12A, PLA2G2D, PLA2G4E, PPP1R12A, PXMP2, RAC2, RAF1, RAP1B, RDH16, RPS2, SGCD, SIAH1, SLC25A31, SOCS3, SOS2, SRC, TANK, TUBA3E, UQCRH, VEGFD, VTN, YWHAE
Column: bt-30-1-98-supple2.xlsx-KEGG_pathways-DLAT

Genes (78): ACSL5, ADCY3, ADCY7, ADH6, ATP5F1E, ATP5MC3, ATP6V1C1, ATP6V1D, BLNK, C1QC, CALM3, CAMK2B, CASP9, CAV1, CBLC, CCNE1, CD55, CDKN1A, CTSB, CXCL12, CYCS, CYLD, CYP2A7, DAG1, EGLN1, EPO, FGF21, GNG5, IFNA5, IL23R, IRAK1, IRS2, KRAS, LAMB4, MAP2K3, MRPL13, MYH9, MYO10, NAIP, NEDD4L, NFATC2, NFKB1, NLK, NME5, NMUR1, OR7G3, PAK3, PDE3A, PDGFB, PDGFD, PEX26, PIK3CD, PIK3R2, PLA2G12A, PLA2G4E, PLCB3, PLCB4, POLR3K, PPP2CA, PTEN, PTPN11, RALBP1, RHOQ, SERPINC1, SF3B5, SGCG, SIAH1, SKIC8, SMAD7, SRC, TAPBP, TBL1Y, TGFB3, TRAF1, UGT1A9, UQCRFS1, VCAN, YWHAG
Column: bt-30-1-98-supple2.xlsx-KEGG_pathways-ALDOB

Genes (77): ACAP3, ACSL1, ACTN4, ADH7, ADIPOQ, ANAPC13, ARSB, ATP5MC2, ATP6V0C, ATP6V1A, BIRC2, C1S, CACNG3, CALML5, CAMK2D, CBL, CD8A, CHUK, CNOT8, COX5A, COX8A, CTNNA1, CTNNB1, DDB1, DNTT, EGF, FOS, GPAT4, GPR83, H2BC12, HLA-DPA1, HLA-F, IFNA4, IL12A, ITGA6, KRAS, LAT, MYH3, MYH8, MYL9, OR10A2, PDE7B, PDGFRA, PEX3, PIK3AP1, PIK3R3, PLCG1, PPP1R12A, PPP2R1A, PRKAG1, PRKCA, PRKCB, PTPN11, PTTG2, RALGDS, RASGRP4, RDH5, ROCK2, RPL17, RRM2B, SEMA5A, SGCA, SNRNP40, STEAP3, TBXAS1, TCF7L1, TNR, TP53, TRADD, UGT2A1, UQCRC2, VHL, WASL, WNT5B, XCL1, YWHAE, YWHAH
Column: bt-30-1-98-supple2.xlsx-KEGG_pathways-G6PC2

Genes (76): ACTN1, ACTN2, ADCY8, AGRP, ALDH1A3, ARHGDIB, ARHGEF11, ATG5, BAD, C3AR1, CAMK2G, CCNB2, CCND1, CCNE1, CD47, CD8B, CDK4, CDK5R1, CHKA, CHMP5, COX10, COX7C, CREB3L3, CSF3, CTNNB1, CXCL2, CXCL5, CYP1A2, DET1, E2F3, GABRQ, HLA-DPB1, HSP90AA1, IFNA2, IL9R, ITGA8, LAMA2, LTB4R2, MAP3K2, MAPK13, MOS, MYH11, MYH2, NFASC, NFATC2, NFKBIA, OR10V1, PAK1, PAPOLG, PDE5A, PEX6, PIK3CG, PIK3R3, PIP4K2C, PLA2G4A, PLCB4, PLCG1, PNP, PPP2R1B, PPP3CB, PRKAR1A, PRKCA, PRKX, PRPF31, RAF1, RPL15, SHC2, SHC3, SLC27A6, SYK, TCIRG1, TGFB3, TP53, TPM3, UGT2B10, YES1
Column: bt-30-1-98-supple2.xlsx-KEGG_pathways-LDHA

Genes (76): ACTN4, ADCY2, ADCY5, ADCY9, ADH6, ALDH3B1, ARAF, ARAP2, ATP5MC1, BCL2, C3, CAMK2A, CCND2, CDKN1B, CLDN10, COX8A, CXCL11, CYCS, DCC, DNM1L, E2F2, E2F3, ERN1, FER, FGR, GJA1, GNS, HLA-DQA1, HLA-DRB1, HLA-E, HMGCS2, HSP90AB1, ICAM1, IL1B, IPPK, KCNMB1, LAMA2, MAP2K1, MAP2K2, MAX, MPL, MYH10, NFATC1, ORC3, PDC, PIK3R3, PLA2G4E, PLCB3, PLCG2, PLG, PLPP1, POLD4, POLR1B, PPID, PPP3CA, PRKACA, PRKAG1, PRKAR2A, PTEN, PXMP4, RIGI, RNF7, RPL36A, SGCB, SMAD6, SNW1, SV2A, TAP1, TGFB2, TNF, TP53, TPM3, UGT2B7, UQCRC1, VEGFD, YWHAG
Column: bt-30-1-98-supple2.xlsx-KEGG_pathways-G6PC

Genes (74): ACTN1, ACTN3, ADCY1, ADCY6, ALDH3B2, AR, ATP5PB, BAIAP2, BCL2L1, BIRC2, BMPR2, BTK, C1QB, C3AR1, CACNG2, CALM3, CALML3, CARD11, CCND3, CD44, CDKN1A, CLDN8, COX7C, CREB3L4, CRK, CXCL6, DCC, DHX15, DUSP10, E2F2, E2F3, EHHADH, G6PC1, GJA1, GNAI1, GNAQ, GNB3, GUCY1A2, HBEGF, HLA-DQA2, IFNA1, IL1R1, IQSEC2, ITGA2, KCNMA1, KIR2DS3, LILRB3, MAP2K1, MAP2K7, MYC, MYH4, MYL3, NLK, NRXN1, OCLN, OR7A10, PEX10, PGR, PIK3CA, PIK3R1, PIN1, PLPP2, PNPLA4, PPT2, PRKAR1B, PRKCA, RPL12, SDHD, SHISA5, SPRED2, TAB1, UGT2A1, UPP2, YWHAE
Column: bt-30-1-98-supple2.xlsx-KEGG_pathways-PGM1

Genes (72): ABCD2, ADCY5, ADCY7, AGTR1, ALDH1A3, ARHGEF12, ASIP, ATP5F1E, ATP6V1E1, BDKRB2, BIRC2, CACNG3, CALM3, CAMK2B, CCNA2, CCNB1, CCR2, CDC42, CFD, CLDN2, CREB3L3, CTNNA3, CTPS2, CYP3A43, DAG1, DNASE2, DNM1, E2F2, EGF, FGF9, FHIT, GDF6, GNAS, GNB2, HLA-DPA1, HLA-DQB1, HLA-DRA, HLA-F, HSPA8, HTR2A, IFNA5, IL2RA, IL6, IRS1, ITGB8, LYPLA2, MAP2K6, MAPK9, MAVS, MYH7, OR13C5, PAK2, PIK3CA, PIK3CB, PIK3CG, PIK3R2, PIK3R3, PIK3R5, PRKACB, PTTG2, RAET1G, RHOA, RPL13, SDHB, SDHD, TNNT2, TRAF4, UBC, UBE2U, UGT2B4, UQCRHL, WBP11
Column: bt-30-1-98-supple2.xlsx-KEGG_pathways-GPI

Genes (72): ACTB, ACTN2, ADCY3, ADCY5, ALDH3B1, ATP5F1A, ATP6V1B2, BMPR1A, BUB1, C1QA, C3, CACNG3, CAMK2D, CAMKK1, CCL24, CCL25, CCNG1, CLDN6, COX5A, CSF1R, EREG, FGF8, FGFR2, GALR1, H2AC11, HLA-C, HLA-DPB1, HNRNPU, HSP90B1, IFNA17, IFNA4, IFNK, IRAK3, ITGA6, KIR2DL4, KITLG, LMO7, MAPK10, MARCKS, MET, MYH6, MYL2, OR9G4, PDE1C, PEX7, PIK3CA, PIK3CB, PIK3CD, PIK3R1, PIK3R3, PLA2G2C, PLA2G3, PLCB4, POLR2J2, PPARG, PPP1R17, PRKACG, PTPN1, RHOA, RPL41, SDHB, SDHC, SFN, SORT1, SOS2, TNXB, TUBA3C, UBE2Z, UGT1A9, UGT2B17, UNC5D, UQCR11
Column: bt-30-1-98-supple2.xlsx-KEGG_pathways-Unnamed_64

Genes (73): ACSL5, ACTN3, ADCY2, AGPAT1, AGTR2, ALDH3B2, ARAF, ASAH1, BACE1, BCL2, BMPR1B, C1R, CAMK2G, CAMKK2, CANX, CCNE1, CDA, CDK6, CRKL, CSF3, CTNNBL1, CYSLTR1, DHDH, DHX58, E2F1, FGF7, FGFR4, FYN, GNAI2, GNAI3, GNAQ, HLA-B, HLA-DOA, HLA-DQA1, HLA-E, IFNA2, IFNA21, IL6R, ITGA6, LAMA3, LYN, MAP2K1, MYH9, MYL9, NCF1, OR10H5, PIK3CB, PIK3CD, PIK3R2, PINK1, PKMYT1, PLA2G2C, PLA2G3, PPARD, PPP1R12A, PPP3CB, PRKACA, PRKCG, PRKX, PTPN11, PTPN6, RPL10, RPS6KB1, SDHC, SHH, SOS2, SPDYA, SRD5A2, SRGAP2, TGFB1, UBA7, UGT2B15, UQCRQ
Column: bt-30-1-98-supple2.xlsx-KEGG_pathways-Unnamed_65

Genes (70): ACP1, ACSL1, ACVRL1, ADCY1, AP4E1, ARAP3, ATP6V1B1, ATP6V1G3, BCL2L1, C1QC, CALML3, CALML6, CCNB3, CDK1, CDK6, CLDN5, COX7B, CREB3L2, CRKL, CYP3A43, DNAH2, FGF6, FGFR3, GNA14, GNAO1, GNG4, GSTO2, GUCY1A2, HLA-DOB, HLA-DQA2, HNRNPK, IFNA6, IFNLR1, IRS4, ITGA2, KIR2DS1, LAMA2, LAMB4, LCP2, MC1R, MYH8, MYL3, NCK2, NT5M, OR4P4, PARD6A, PDCD1, PEX13, PIK3CD, PLA2G2D, PLCG1, PLCG2, PLN, PRKAB2, PRKACA, PRKACB, PRKCD, PRKCG, PTPN6, RAF1, RASGRF1, RPL39, RPS6KB2, SEMA6C, SSTR5, TBK1, TFDP1, TGFBR2, TLR4, VHL
Column: bt-30-1-98-supple2.xlsx-KEGG_pathways-Unnamed_66

Genes (70): ACSL3, ACVR2B, APBB1, APC, ASAP2, ASAP3, BCL10, BIRC2, CCDC6, CCND1, CDC42, CDK2, CFI, CLDN1, COX7A1, COX7B, DUT, ESPL1, FGF5, FGFR1, GAB1, GALNS, GNAZ, GNG3, H3C7, HLA-DQB1, HTR2C, IFNA7, ILK, ITGA1, KIR2DL2, LAMA2, LPCAT2, MAPK9, MYH11, OR2C1, PAK5, PDE1B, PEX12, PIK3CD, PLCG2, PLD1, POLA1, PPP3CA, PRKAB1, PRKACG, PRKCB, PRKCG, PRKCH, PTPN1, RPL11, SCD5, SDC3, SEMA6B, SHC1, SHC2, SLC25A6, SOCS2, SSTR4, STING1, TAB1, TGFBR1, THBS1, TNNT2, TRA2A, UBA1, UGT1A9, UGT2B10, WNT3A, ZBTB17
Column: bt-30-1-98-supple2.xlsx-KEGG_pathways-Unnamed_67

Genes (72): ACOX1, ACSL4, ACVR2A, ADCYAP1R1, ANAPC10, AP4M1, ATF4, ATP5PF, ATP6V1C1, CACNG5, CAMK4, CCNG2, CDK1, CDK2, COX7A1, COX7A2, CSF3R, DVL3, EHHADH, FGF14, FGF3, FYN, GNAI1, GSTO2, HLA-A, HTR2B, ICAM1, IFNA1, IFNA8, IFNW1, IL4, ITGB8, KIR2DL3, MAPK10, MAPK11, MAPK3, MET, MITF, MYL2, NCOA4, NFATC2, NRXN2, OR1F1, PAK3, PARD3, PDE3A, PIK3CG, PLA2G12A, PLA2G2C, PLA2G2D, PLCZ1, POLR3H, PPP3CB, PRKAA2, PRKACB, PRKAR2B, PRKCA, PRKCD, PTEN, RAB11B, RAPGEF1, RIPK2, RPL8, SERPING1, SHC2, SNRNP200, SP1, SRC, TGFB2, TNF, UBE2NL, UGT2B7
Column: bt-30-1-98-supple2.xlsx-KEGG_pathways-Unnamed_68

Genes (69): ACSL3, ACVR1, AGPAT2, ATP6V0C, AZI2, CACNG4, CALM3, CAMK2A, CCND3, CD2, CDC42, CISH, CLDN10, COX6B2, COX6C, COX7A2, CYCS, DVL2, ESPL1, FGF17, FGF4, FOS, GNG10, GRB2, H4C4, HDAC1, HSPA1L, IFNA10, IL7, INS, ITGA6, ITGB8, KLRC4, KRAS, MAP2K2, MAPK11, MASP2, MYH10, MYL3, OR1D2, PDE2A, PEX14, PI4KB, PIAS4, PIK3CG, PIK3R1, PIK3R3, PLA2G2D, PLA2G4F, PLCG1, PLCG2, PRKACG, PRKCE, PSAPL1, RAB11FIP5, RAC2, RHOA, RPL9, SEMA3D, TGFB3, TLR2, TP53, TSC2, TSHR, TUBB8, UCKL1, UGT2B10, UGT2B4, UQCRHL
Column: bt-30-1-98-supple2.xlsx-KEGG_pathways-Unnamed_69

Genes (69): ACSL4, ACTN2, AGXT, AIRE, ANAPC10, ANAPC11, ARPC2, ATP5F1A, BAD, BCL2, BCR, BMP4, CALM3, CAMK2A, CAMK2B, CASK, CD37, CDC26, CDC42, CDK4, CHP1, CLDN16, COX4I2, COX6C, CSF2RA, CXCR3, CXCR4, EPHB4, FCGR2C, FGF1, FGF16, FOS, GNAI2, GRIK1, HLA-DRB1, HSPA1B, IDUA, IFNA13, ITGA2, MAP2K2, NFATC1, NFYC, NLRX1, OR10A4, PDE1C, PIK3R1, PLA2G12A, PLA2G2A, PLA2G2D, PLD1, POLR2J3, PPP1CC, PPP3CA, PRKAA1, PRKCQ, PTPN6, RBSN, RPL13A, SDHA, SH3BP2, SORBS1, TCF7L1, THBD, TNNT2, TUBA8, UBE2J1, UGT2B17, UGT2B7, WNT16
Column: bt-30-1-98-supple2.xlsx-KEGG_pathways-Unnamed_70

Genes (65): ADCY3, ADSS1, ATP5F1B, BID, CALM3, CALML6, CAMK2B, CD2, CHKB, CLDN23, CLDN8, COX17, COX7A2L, CSF3R, CYBA, DAAM1, DSP, E2F5, EPHB6, ESAM, FBXO4, FGF10, FGF2, GNAI3, GNG11, H4C12, HDAC2, HLA-DRA, HSP90AA1, IDS, IFNA14, IL9, INPP5E, IRAK4, IRF7, ITGA1, LAMC3, LYN, MAP2K1, MAP2K2, MAPK13, MYL2, NECTIN2, NFATC2, OR5B3, PDGFA, PDGFRA, PIK3CA, PIK3CG, PIK3R2, PLCG2, POLR1A, PPP1CB, PRDX1, RAC1, RAD21, RBM22, RPL7A, SLC25A5, SLC2A4, TRAF6, TSHB, TTN, UGT2B15, UGT2B4
Column: bt-30-1-98-supple2.xlsx-KEGG_pathways-Unnamed_71

Genes (60): ACTB, ACTG1, ACTN4, ADA, ADCY4, AGAP1, ATP5F1B, ATP6V0C, BMP2, BUB1B, CACNA1D, CAMK2D, CBLC, CD3D, CDH1, CHD8, CLCF1, CLDN2, COX5A, COX6B1, COXFA4L2, DES, FGF11, GNGT1, GRIK2, HLA-DRB1, HSP90AB1, HSPA2, IFNA16, IL7R, KIT, LYN, MACROH2A2, MADCAM1, MAP2K1, MAP2K2, MTOR, NFATC1, NFYA, OR7D2, PDGFB, PECR, PIK3CB, PIK3CG, PISD, PLA2G12A, POLR3B, PRKCD, PTPN5, PTPRC, RNF125, RPS26, SEMA4D, SLC25A4, SV2B, TGFB1, TGFB2, TP53, TUBA4A, UGT2B17
Column: bt-30-1-98-supple2.xlsx-KEGG_pathways-Unnamed_72

Genes (59): ACSL1, ACTN3, ACVR1C, ADCY2, ADCY3, ANAPC11, ATP5F1C, ATP5PF, CACNG5, CAMK2G, CD3E, CDC27, CGN, COX6B1, CTNNA3, CX3CL1, DNM3, E2F3, ENTPD4, ENTPD8, FAS, FGF21, FRAT1, FZD3, GALC, GRIK3, H4C6, HLA-DRA, HSPA1A, IL12RB1, IL17B, IL4, IQGAP1, ITGA10, ITGA6, KIR2DS5, MAP2K7, MAPK1, MAPK3, MAPK9, MKNK1, NCSTN, NFYB, OR56B4, PIK3CG, PIK3R1, PLA2G4A, PLD2, PRKCG, RPS27, RPS6KA2, SDC2, SEMA4B, TCF7L1, TNC, TRAF5, UBE2A, UGT2B15, VAV3
Column: bt-30-1-98-supple2.xlsx-KEGG_pathways-Unnamed_73

Genes (59): ACTN1, ACTN2, ADCY1, ADCY2, AGAP2, ATP5F1C, CACNG4, CACYBP, CASP9, CD38, CDC27, CLDN6, COL11A1, CXCL12, DFFA, DVL1, E2F2, E2F4, FGF12, FOXO1, FYN, GNGT2, GNPTG, GRAP2, GRIA4, H2AZ2, HLA-F, HRAS, IL12B, IL1R2, ITPA, MAP2K3, MAPK10, MARCKSL1, NECTIN1, OCRL, OR13F1, PAK1, PAK2, PCYT1B, PEX11A, PIK3CA, PIK3R1, PIK3R2, POLE2, PRKACA, PRKCQ, RAC1, RAC3, RB1, RCOR1, RPS25, RPS6KA3, SDC4, SOCS2, TGFB3, TRAF3, UBB, ZMAT2
Column: bt-30-1-98-supple2.xlsx-KEGG_pathways-Unnamed_74

Genes (55): ACOX1, ACTN3, ADCY1, ADCY4, ARFGAP1, ATP6V1F, CBLC, CCND2, CCR10, CD3G, CDC42, COX7B2, CTSB, CUL1, CYCS, FASN, GPAT2, GRB2, GRID1, GSN, H4C3, HUWE1, IL13, IL5, ITGA2, ITGA8, KIR3DL1, LAMC3, MAGED1, MAPK1, MAPK9, MYL11, MYL9, NEU1, OR13C4, PDE8A, PDGFRA, PIK3CA, PIK3CB, PIK3R2, PLA2G5, PLCB2, POLR1C, PPP1CC, PRKACB, PRPF6, RPS29, SDC1, SEMA4F, SKP2, SP1, TGFB1, TUBA1C, UQCRHL, XCL1
Column: bt-30-1-98-supple2.xlsx-KEGG_pathways-Unnamed_75

Genes (57): ARAP1, BMP7, CACNA2D3, CALML6, CD1B, CDC25B, CDK2, CHP1, COL11A2, COX7B2, COX8A, CRK, CTNNB1, CUL1, CXCL5, CYC1, DFFB, DHX16, ECI2, F11R, FGF13, GAB2, GNAQ, GRID2, H4C11, HLA-E, IL12RB2, IRF3, ITGA1, ITGB8, KIR3DL2, LCAT, M6PR, MAPK11, MAPK13, MAPK3, NFATC2, OCLN, OR13C3, OSMR, PDE9A, PHKG1, PIK3CB, PIK3CG, PIK3R2, PLA2G12B, POLE4, PPP1CC, PRKN, RHOA, RPLP1, TGM2, TJP1, TJP2, TRAF2, TYRP1, UBE2B
Column: bt-30-1-98-supple2.xlsx-KEGG_pathways-Unnamed_76

Genes (54): ADCY3, ANPEP, ATP6V0A2, BAD, BMP8B, CACNG5, CALR, CASP3, CASP8, CCNE2, CDC25C, CDC34, CHMP4B, CHP1, CLDN5, CRLS1, CROT, CXCR4, GUSB, H4C2, HMMR, HSP90AB1, IKBKG, IL10, IL11RA, MAP2K1, MAP2K2, MAPK10, MC1R, MYH7, MYL12B, NFATC1, NOX1, OR2T11, PDE1B, PI4KA, PIK3CA, PIK3CD, PLA2G12B, PPP1CB, PVR, RBX1, RPS27A, RRM1, SDHA, SLC25A6, SMAD3, SPHK2, TTN, TUBB1, U2AF1, VAV3, WNT4, XCR1
Column: bt-30-1-98-supple2.xlsx-KEGG_pathways-Unnamed_77

Genes (52): ACSL3, ACTB, ACTG1, AP3S2, CACNA1C, CACNG4, CBLC, CCNB2, CCND3, CD1C, CLDN1, CLDN19, COX7C, CXCL11, CYCS, DCTN1, EPHB1, GPD2, HLA-DMB, HLA-DPA1, HLA-DRB1, IFNA17, IL12A, IL20, INS, LAT, LYN, MAP2K1, MAPK11, MAPK13, MAPK8, MYH6, NUDT9, OR13C8, PIK3CB, PPP1CA, PRKACG, PRKAR1A, PRPF38A, PTPRC, RPLP0, RRM2, SDC2, SMAD4, SRC, TGFBR2, TP53, TSPO, UBE2D1, UQCRB, WNT10A, ZFYVE9
Column: bt-30-1-98-supple2.xlsx-KEGG_pathways-Unnamed_78

Genes (53): ACAP2, ACSL4, ANAPC2, ARHGEF12, ATP1B4, ATP6V0D1, BMP5, CACNA1C, CASP3, CASP7, CD1D, CDK6, COX6A2, CPEB1, CRKL, E2F3, EPHA8, FASLG, GLA, GNAS, GNG2, H4C8, HLA-DPB1, HNRNPC, IFNB1, INHBE, IRF9, ITGA10, ITGA6, MAP2K1, MAPK3, NECTIN2, OR2T4, PDGFA, PHKG2, PIK3CD, PIK3R1, PLCB2, PLPP3, POLD1, POLR2B, POLR3D, PRKAG1, RAC2, RASGRP2, RHOA, ROCK2, RPS28, S1PR5, SDC4, SOS1, TRAF1, UBA3
Column: bt-30-1-98-supple2.xlsx-KEGG_pathways-Unnamed_79

Genes (49): ADCY2, BAX, BMP6, CD1E, CDC25A, CDH1, COL5A3, COX6A1, COX6A2, DDX5, DES, DNAL1, E2F2, EPHB3, GDA, GGA3, HLA-DMA, HLA-DQA1, HRAS, IFNA17, IFNA21, IFNAR1, LIMK2, MAP2K7, MAPK1, MAPK11, MAPK3, MC3R, MPDZ, MYLK2, NT5C3A, OR52B6, PDGFB, PIK3CD, PIK3R2, PLA2G2A, PLCB1, PLEKHO2, PRKAR2A, PRKCI, PTEN, RPS24, SLC25A5, TCF7, TFDP2, TGFB3, TGFBR1, UBE2E1, VPS25
Column: bt-30-1-98-supple2.xlsx-KEGG_pathways-Unnamed_80

Genes (49): ACTN4, ANAPC2, ATP6V0A2, CACNA1F, CALML3, CD1A, COX6A1, CSNK1A1L, CXCL10, CXCL6, DHX8, DPYS, EPHB2, GAB1, GYS1, HLA-DRA, HRAS, HSP90B1, IFNA6, IFNAR2, ITGA2, ITGA8, LIMK1, MAD2L2, MAP2K2, MAP2K7, MAPK1, MAPK13, MC2R, MYH7, OR3A1, PDGFRA, PDIA3, PIAS2, PIK3CA, PIK3CG, PLCB3, POLD2, POLR2A, PRKAR1B, PRKCI, PRKDC, RAB22A, RAP1A, RPS9, THBS3, UBE2E2, UQCRH, ZFYVE16
Column: bt-30-1-98-supple2.xlsx-KEGG_pathways-Unnamed_81

Genes (49): ACTN4, ADCY1, CACNA1S, CCNB1, CCNE1, CLDN15, COL6A6, COXFA4L2, DPYD, EFNA4, EHD1, EXOG, FUCA1, GABRR2, GYS2, H4C13, HLA-DQA2, HSPA6, IFNA21, IFNA7, IKBKG, IL4, ITGA1, MAD2L1, MAP2K5, MAP2K6, MET, MPL, MYH6, NECTIN1, OR2AT4, PFN3, PIK3CB, PIK3R3, PLA2G4A, PLCB4, PLCG1, POLE, PRKACA, PRKCB, RSL24D1, SLC25A4, SYK, TCF7L2, THBS3, TICAM2, UBE2D2, UQCRFS1, UQCRH
Column: bt-30-1-98-supple2.xlsx-KEGG_pathways-Unnamed_82

Genes (47): ACE, ADCY4, ANAPC4, CACNA1S, CACNG5, CCL27, CCNE2, CCR9, CD99, CDC20, DHX38, EFNA3, FGF23, GNAL, GRIA3, H2BC11, HLA-DOA, HLA-DQB1, HRAS, IFNA6, IFNA8, IL1B, IL4R, INHBE, INPP5D, MAP2K3, NPC2, PDE6B, PIK3CG, PIK3R1, PLA2G4D, PLCB3, PLCG2, PLD1, POLR2D, PRKACB, PRKCG, RAP1B, RPS23, RPS6KA2, TEC, TGFB3, THBS2, TNF, TYMP, UQCRC2, UQCRFS1
Column: bt-30-1-98-supple2.xlsx-KEGG_pathways-Unnamed_83

Genes (49): ACTN1, ADCY4, AIFM1, ATP2B2, ATP6V0D1, CACNG4, CCR2, CKS1B, CLDN22, GNAQ, GSK3B, HLA-DOB, IL5, IL6, INHBB, IRAK1, ISY1, LEPR, LIMK2, MAPK1, MAPK9, MECOM, OR4F15, PDE7A, PIK3CD, PIK3R1, PIK3R3, PLD2, POLR2C, PPP1CC, PRKCA, PSME1, RAC2, RALB, RAPGEF1, RPS8, RYR3, SDC1, SHC2, SMAD2, THBS2, TNC, TRPV1, TYROBP, UBE2D3, UMPS, UQCRC1, UQCRC2, WNT1
Column: bt-30-1-98-supple2.xlsx-KEGG_pathways-Unnamed_84

Genes (48): ARHGAP35, ATP2B3, CAV2, CBLB, CCL25, CCNB3, CD40, CLDN10, DCN, DNAL4, EFNB1, ENTPD4, EP300, FADD, GRB2, GRIA2, H4C5, HBEGF, HK3, IFNA10, IFNA7, IL5RA, INHBC, ITCH, KLK3, LIMK1, NDUFB3, NTRK1, OR4F6, PIK3CA, PIK3R2, PLA2G5, PLCB4, PPP1CA, PRKACA, PRKACG, PRKCH, PRPS1, PSME2, RALA, RPS21, RPS6KA1, RPS6KA3, THBS1, UCK2, UQCRC1, XAB2, YWHAQ
Column: bt-30-1-98-supple2.xlsx-KEGG_pathways-Unnamed_85

Genes (47): ACTG1, ATF4, ATP2B4, CAV1, CBL, CDC42, CHEK2, EFNA5, FGF18, FOXO1, GNAS, GRB2, GRIA1, GSK3B, H4C7, HSP90AB1, ICAM2, IFNA13, IFNA8, IFNLR1, IL6, MAPK10, MAPK13, MAPK3, MYL11, NDUFB1, NDUFB3, OR1C1, PIK3CG, PIK3R1, PIK3R2, PIK3R3, PLPP1, POLR1E, POLR3GL, PPP1CB, PRKACB, PXN, RPS7, SDHD, SGSH, SLC25A31, SNRPG, THBS1, UBE2Q1, WIF1, YWHAQ
Column: bt-30-1-98-supple2.xlsx-KEGG_pathways-Unnamed_86

Genes (44): ANAPC10, AP1M2, B2M, CASP9, CAV3, CDC23, CSF3R, CXCR3, EFNB3, GNAI3, GUCY1B1, H2BW1, HLA-DRB1, ICAM3, IFNA10, IFNA14, INHBA, ITK, MAP2K1, MAP2K2, MAPK3, MAPK7, MTNR1A, MYL12B, NDUFB1, NDUFB2, OR4C15, PAICS, PIK3CB, PIK3CG, PIK3R1, PIK3R2, PLCG1, PRICKLE2, PRKACG, PRKCD, RAC1, RPL10L, SDHB, SH3GLB2, SNRPE, TBK1, TK1, WNT7A
Column: bt-30-1-98-supple2.xlsx-KEGG_pathways-Unnamed_87

Genes (45): BIRC2, CCNE1, CD68, CHP1, CLDN8, COL5A3, CSK, EP300, F11R, FGFR2, GNAS, GRB2, H2BC21, HLA-DRA, HLA-DRB1, IFNA13, ITK, ITPR1, KITLG, LAT, LEPR, MAPK3, NDUFA10, NDUFB2, NT5C1A, NT5E, OR1A2, PARD6A, PIK3CA, PIK3R2, PIP4K2A, PLCB2, PLCG2, PLPP2, PORCN, PTPRF, RAC3, RCHY1, RPL7, RPS6KA4, SDHC, SNRPF, SOS1, TUBB6, WNT7B
Column: bt-30-1-98-supple2.xlsx-KEGG_pathways-Unnamed_88

Genes (41): ACTB, APC, CCL4L2, CD63, CHMP6, CLDN2, COX7B, COX8A, CTNNA2, CXCL9, DES, EFNB2, GRB2, GRIN2A, GSK3B, GUCY1A1, HLA-DRA, IFNA16, IFNG, ITPR2, MAP2K1, MAP2K7, MAPK7, MTNR1B, NDUFA10, NDUFAB1, OR4N4, PIK3CD, PIK3R1, PLA2G1B, PLCZ1, POLR2B, PRKCE, RHOA, SNRPD2, TK2, TLN1, TNFRSF19, TUBB, UBE2W, WNT8A
Column: bt-30-1-98-supple2.xlsx-KEGG_pathways-Unnamed_89

Genes (40): ACTG2, AGTR1, ARHGEF12, ARPC1A, AURKA, BAD, CDKN2A, CLDN19, CLDN6, CXCR4, FOXO3, FRAT2, GLB1, GRIN2B, GRM5, IFNA14, IL2, KIDINS220, LEP, MAP3K2, MAPK1, MAPK3, MT-ND6, MYH7, NDUFAB1, OR56B1, PIK3CB, PIK3R2, POLR3A, PRKAG3, RASA2, RASSF5, ROCK2, SNRPD3, SUFU, UPP1, VAV3, VTA1, WNT8B, WWP1
Column: bt-30-1-98-supple2.xlsx-KEGG_pathways-Unnamed_90

Genes (38): ABLIM2, ATP2B1, ATP6V0E2, CASP8, CD40LG, CDKN1C, CLDN5, COL6A2, COX7A1, CTNNB1, CTSF, ENTPD6, HRAS, IL1R2, KIR2DL5A, LEP, MAPK8IP2, MC4R, MOS, MYH6, NCF1, NDUFA9, OR2A1, PIAS4, PIK3CD, PPIL2, PPP2CB, PRKACA, PRKCG, PRKCQ, PRKG1, RAC1, RNF41, RO60, RPTOR, SART1, TUBA3E, WNT2
Column: bt-30-1-98-supple2.xlsx-KEGG_pathways-Unnamed_91

Genes (36): BCAR1, CALM3, CDKN1B, CLDN1, CLDN11, CLDN15, COL6A3, COX7A2, COX7C, DNAJC6, ELOC, ENTPD5, GABRD, IFNA16, KIT, LAMC3, MANBA, MAPK8, MAPK9, MT-ND5, MT-ND6, OR5I1, PIK3CG, PIK3R3, PLA2G1B, POLR2A, PPP1R3C, RAC1, RASGRF1, SMC3, SOS1, SRGAP1, SYF2, TLR3, TRIM21, WNT3
Column: bt-30-1-98-supple2.xlsx-KEGG_pathways-Unnamed_92

Genes (35): ARF6, ASAP1, CBLC, CD70, CDK4, CDKN1A, CLDN7, COL5A2, COX6C, CRNKL1, EFNA2, ENTPD3, H3C4, ICAM1, IL26, ITPR1, MAN2B1, MAP2K5, MAPK1, MAPK10, MC5R, NDUFA7, NDUFA9, OR2A12, PLCB1, PPP2CA, PRKACB, PRKCZ, PTK2B, RAPGEF1, SOS1, TLR4, TMSB4Y, UBE3C, WNT5A
Column: bt-30-1-98-supple2.xlsx-KEGG_pathways-Unnamed_93

Genes (37): ADORA2A, ATP5F1B, CDKN2D, CHMP1B, CLDN22, COL6A1, CTNNB1, EGFR, ENTPD1, GABRE, GIT1, GNB5, H3C1, IL19, LYN, MAPK1, MT-ND5, MYL12B, NDUFA8, NEO1, OR7D4, PLCB3, POLR2D, PPP1R3A, PPP2R1A, PPP3CB, PSAP, RASA1, RASGRF2, RPS6KA1, TAB1, TNFRSF11B, TRPC1, U2SURP, UBE2J1, WNT16, WNT3A
Column: bt-30-1-98-supple2.xlsx-KEGG_pathways-Unnamed_94

Genes (37): ACTG1, ANAPC11, AR, CCNA1, CLDN4, CTNS, DCK, DLG1, DVL3, EFNA1, FGFR4, GABRG1, GRIN1, H2BC18, HLA-C, HNRNPA1, IL10, ITPR2, KIR2DL1, LAMA1, LEPR, MSN, NDUFA7, NT5C1B, OR9A4, PLCB4, PLCG1, PRKACG, PSD2, RAMP3, RPS6KB1, SLC25A31, TLR1, UQCR11, VAV3, WNT6, YWHAQ
Column: bt-30-1-98-supple2.xlsx-KEGG_pathways-Unnamed_95

Genes (36): ARPC1A, CDKN2B, CLDN3, CXCR6, DNAI2, DPYSL5, ELOB, FOS, FZD10, GABRG2, GRIN2A, H3C8, HLA-B, HRAS, HTRA2, IL10RA, ITGA9, LIPA, MAP2K6, MMP14, NDUFA8, NT5C, OR5C1, PAK1, PIK3R1, PLCB2, PLCG2, POLR2C, PPP2R1B, PPP3CA, PRPF3, RAB13, RAC2, RAMP1, RPS6KB2, USP8
Column: bt-30-1-98-supple2.xlsx-KEGG_pathways-Unnamed_96

Genes (37): ACTA2, ACTB, ADCY8, ANAPC13, AP1S2, AQR, BAIAP2, CDKN2C, CHAD, CREB3L2, DVL2, ESAM, GABRG3, GNAI3, GRIN2B, GRM5, H3C11, HRAS, IFT57, KIR2DS4, MAPK8, MAPK8IP3, NDUFA6, NME7, OR4K14, PIK3CA, PIK3R2, PLD1, PRKCZ, PSD4, RELT, SAE1, SEMA3A, SOS1, SRC, TLR2, UQCR11
Column: bt-30-1-98-supple2.xlsx-KEGG_pathways-Unnamed_97

Genes (36): ADCY8, ADCY9, AK3, AP1M1, BCR, CD48, COX6B1, CREB3L4, CRK, CTNNA2, FSHB, FZD5, FZR1, GABRP, H3C6, HLA-DMB, IL10RB, IQGAP2, IRF5, LEP, MAP3K6, MOS, NDUFA6, NDUFV3, OR1L6, PAK4, PIK3CB, PRDM4, PRPF4, RAC3, RAMP2, ROCK2, TSC1, UBA2, UNC5C, WWP1
Column: bt-30-1-98-supple2.xlsx-KEGG_pathways-Unnamed_98

Genes (36): ADCY6, CACNA1D, CASP3, CXCL12, EPOR, FZD3, GABRR1, GRB2, H3C3, HLA-C, HLA-DMA, IL19, ITGA4, ITPR1, KIR2DS3, LAPTM4B, LHB, LSM3, MAPKAPK2, MT-ND4, NCKAP1, NDUFV3, NRP1, OR4L1, PARD6G, PAX8, PIK3CD, PIK3CG, PKMYT1, POLR1H, PPID, RAP1A, RHOBTB2, RYR1, SMC3, TCF7L1
Column: bt-30-1-98-supple2.xlsx-KEGG_pathways-Unnamed_99

Genes (35): ADORA2B, AK7, ANAPC13, ATP6V1E2, BCL10, BID, CASP9, CCR10, CDK2, CUL5, CXCR4, DKK1, GABRB3, GSK3B, H4C1, HLA-A, IFNGR2, IL11, IL6, ITGA3, LTA, MAP3K12, MAPK3, MITF, MT-ND4L, NAPSA, OR2M3, PIK3R3, PLA2G2C, PLCB1, PPP1CC, SDHD, SF3B4, TJAP1, VAV3
Column: bt-30-1-98-supple2.xlsx-KEGG_pathways-Unnamed_100

Genes (35): ABI2, ADCY7, ADCY9, ADORA1, ATF4, ATP5F1C, CDC26, CXXC4, F11R, FGFR3, FZD2, GNB1, HEXB, HLA-B, IL10, IL17A, IL3RA, IL4, ITGA2B, ITPR2, KEAP1, LAT, MAX, MT-ND2, MT-ND4, OR2T12, PCNA, PIK3R1, PPIH, PPP1CA, PSEN1, RAC1, RAP1B, SDHB, SPTAN1
Column: bt-30-1-98-supple2.xlsx-KEGG_pathways-Unnamed_101

Genes (34): ADCY5, AP3S1, ARAF, CALML6, CASP8, CLDN14, COX6B2, CRKL, DVL1, F2, FGFR1, FYN, GABRB2, GRIN2C, H3C2, IL18, IL3, IRF7, ITGA7, KIR2DL4, MAPK1, MT-ND4L, NTF4, OR14C36, PDCD1, PLCD1, PPP1CB, PPP2R2A, PPP3CB, PRKCI, SDHC, SLU7, SYVN1, TTK
Column: bt-30-1-98-supple2.xlsx-KEGG_pathways-Unnamed_102

Genes (33): ADORA2A, BUD31, CLDN19, CTNNB1, CXCR2, CYP4A22, EP300, F2R, FOSL1, GMPS, GRIN2D, IL5, IRAK2, ITGA5, MAPK3, MT-ND2, MT-ND3, OR11H6, PIK3CA, PIK3R2, PKMYT1, PPP3CA, PRKCB, PRKN, RARB, RASA1, SEMA5B, SSB, SUMF1, TFAM, TNFRSF9, ULBP1, XCR1
Column: bt-30-1-98-supple2.xlsx-KEGG_pathways-Unnamed_103

Genes (32): ADCY10, ADCY7, ARHGEF6, CACNA1C, CDK2, CLDN9, COL5A1, COX4I2, COX6B2, CUL1, FGF14, FGF9, FOS, GABRB1, H3C10, HAP1, HRAS, IL2RG, KIR2DS1, MCOLN1, NPR2, NTF3, OR2T34, OSM, PHF5A, PKLR, PPP2R2B, PPP2R5A, PTK2B, PTPRF, SH3GL3, SKP2
Column: bt-30-1-98-supple2.xlsx-KEGG_pathways-Unnamed_104

Genes (32): AP1S1, AVPR1A, CCNE2, CDC26, CDC42, CLDN15, COL4A6, COX7B, CXCR1, FPR3, GDF5, H3C15, IL2RB, INSR, IRAK1, ITGA9, MSN, MT-ND1, NOS1, OR2T10, PIAS2, PIK3CG, POLR3K, PPA1, PRKCA, RARA, RPS6KA2, RRAS, SEMA3B, SRSF10, ULBP2, WNT10A
Column: bt-30-1-98-supple2.xlsx-KEGG_pathways-Unnamed_105

Genes (32): AVPR1B, CACNA1F, CBLB, CCNB2, CD226, CLDN11, COX7A1, CUL7, E2F5, FGF8, FPR2, GSK3B, H3C12, HEXA, IL15RA, ITGAL, KIR2DL2, MT-ND3, OR2T8, PDGFRB, PIK3CB, PLCB2, PLCB3, POLR1B, RAP1A, RPS6KA3, SNCA, SOS1, SRSF6, TSG101, VAV3, WNT4
Column: bt-30-1-98-supple2.xlsx-KEGG_pathways-Unnamed_106

Genes (32): CACNA1S, CD99, CDK4, COL2A1, COX4I2, COX7A2, CUL1, FGF17, FGF7, FPR1, H2BW2, HLA-A, IL15, ITGAM, KIR2DL3, NDUFB10, NPC1, OR2T3, OSM, PIK3CD, PIK3R1, PIK3R3, PLCB4, PNP, PPP2CB, PPP2R5E, ROCK2, RPS6, SEMA3E, SMAD3, SNRPA, SOS2
Column: bt-30-1-98-supple2.xlsx-KEGG_pathways-Unnamed_107

Genes (32): ADCY8, ADORA2B, CBL, CLDN22, COL3A1, COX6C, COX7B2, CXCL13, DPYSL2, ERBB4, FBXW7, FGF16, FGF6, H2AB1, ITGAD, MAD2L2, MT-ND1, NCF1, NDUFS8, NPR1, OR2W3, PIK3R2, PPP1R3D, PPP2CA, RAP1B, RBM8A, RRM2B, SLC17A5, TCF7, TNFRSF10A, TNNC2, WEE1
Column: bt-30-1-98-supple2.xlsx-KEGG_pathways-Unnamed_108

Genes (32): ADRA1D, ATP5MG, CASP3, CHP1, CNTNAP2, COL4A1, CTNNA3, CUL2, CXCL10, E2F4, FGF10, FGF5, H3-5, HSPA1L, HTR4, IFNG, IL15RA, IRAK3, ITGAE, LIMK2, LTB, MAPK1, NDUFC1, OR6V1, PDE1A, POLR2J2, PPP2R1A, PPP2R5D, RYR2, SCARB2, SMAD4, SRSF7
Column: bt-30-1-98-supple2.xlsx-KEGG_pathways-Unnamed_109

Genes (31): ADRA1B, ATP5F1B, ATP6V0E1, CLDN7, CUL3, E2F3, GRB2, H2AC20, HRAS, HSPA1B, HTR5A, HYAL1, IFNGR1, IFNGR2, LIMK1, MPZ, MTOR, NDUFC2, NOX3, OR6Q1, PAK4, PARVB, PLCB1, POLR2J2, PPP2R5C, RAC1, RYR3, SNRPA1, TNFRSF1A, TNFRSF25, TP53
Column: bt-30-1-98-supple2.xlsx-KEGG_pathways-Unnamed_110

Genes (29): ABLIM1, ADCY9, ADRA1A, CLN5, COL4A2, ERBB3, FGF11, FGF3, GRIN1, GRM1, HNRNPM, HPRT1, HTR6, IL15, ITGA4, MAPK8, MPZL1, MYL12B, NDUFA11, NDUFS1, OR9I1, PIK3CA, PPP2R5B, RAPGEF4, TCF7L2, TNFRSF10D, TP53, UBE3B, UQCRB
Column: bt-30-1-98-supple2.xlsx-KEGG_pathways-Unnamed_111

Genes (31): ADCY6, BRAF, CHP1, COX6A2, CTSA, CUL4A, CYBA, E2F2, FGF12, FGF4, GART, H2AB2, HSPA2, HTR7, IFNG, IL22RA1, ITGA3, KCNMB4, NDUFB10, NDUFV2, OR13C2, PCK2, PIK3CB, PPID, PPP2R1B, PTPRC, ROCK2, SMAD2, SNRPB, SOD1, SYK
Column: bt-30-1-98-supple2.xlsx-KEGG_pathways-Unnamed_112

Genes (31): CALML6, CD40LG, CHUK, COL4A4, CUL4B, FGF13, GRIN2B, H2AJ, HTR2A, IFNB1, IFNGR1, ITGA2B, KITLG, MAPK3, MRAS, NDUFB6, NDUFS8, NECTIN3, OR1G1, ORC1, PAPSS1, PCK1, PHKG1, PIK3CD, PIK3CG, PLA2G2C, RAB11FIP4, SEMA7A, TPP1, TRA2B, WNT1
Column: bt-30-1-98-supple2.xlsx-KEGG_pathways-Unnamed_113

Genes (30): ANAPC2, APC2, ARHGEF1, CD40, CLDN4, CLTA, COX6A1, COX6B1, EPHA1, FGF1, GAB1, GALR3, GSK3B, IFNB1, ITGA8, MAPK8, MICB, NDUFC1, NDUFS4, OR3A3, ORC2, PAPSS2, PHKG2, PLA2G1B, RAF1, SH3GL1, SNRPB2, SNRPD3, VAV1, VAV3
Column: bt-30-1-98-supple2.xlsx-KEGG_pathways-Unnamed_114

Genes (28): ARAF, CBLB, CCNE2, CLTB, CYBB, EP300, EPS15, EXOC4, FANCL, FASLG, HTR1F, IFNAR1, ITGA7, MYLK3, NCAM2, NDUFB7, NDUFC2, NT5M, NTN4, OR1Q1, PDPK1, PRKCB, PRKCG, PTCH2, PUF60, RPS6KA1, SOD2, UQCRH
Column: bt-30-1-98-supple2.xlsx-KEGG_pathways-Unnamed_115

Genes (30): ADCY4, ADCY7, ANAPC4, ATP5F1C, CALML6, CBL, CDK6, CLDN3, CLN3, DNM1L, EPHA5, FGF2, GHR, HTR2C, IFNAR2, IFNG, ITGA5, ITGB3, MAPKAPK3, NCAM1, NDUFS1, NDUFV1, OR13A1, PDE1A, PIK3R1, SHC2, SRSF5, TNFRSF10B, UQCRFS1, WNT7A
Column: bt-30-1-98-supple2.xlsx-KEGG_pathways-Unnamed_116

Genes (29): ATF4, BAX, CD58, CLTC, CXCL1, EIF4E1B, EPHA7, ERBB4, FGF21, GSK3B, GUCY2D, H2BC13, HSPA1A, IFNAR1, IKBKG, IL18RAP, IL21, IMPDH1, ITGB4, MYH14, NDUFB8, NDUFV2, OPRL1, ORC4, PIK3R2, RAB3B, SMURF2, SNRNP70, UQCRC2
Column: bt-30-1-98-supple2.xlsx-KEGG_pathways-Unnamed_117

Genes (27): ACP2, ACTB, BAD, CACNA1A, CCNB2, CDC23, COX7B2, CXCL9, EPHA3, FBP2, GIPR, HRAS, IL20RB, IMPDH2, IRS1, NDUFB6, NDUFS6, NEGR1, OR5H6, PCBP1, PDGFRB, SHC1, TFRC, TNFRSF10C, UQCRC1, VASP, WNT7B
Column: bt-30-1-98-supple2.xlsx-KEGG_pathways-Unnamed_118

Genes (28): CACNG2, CASP3, CBLB, CDK7, CLDN11, EPHA2, GAA, GRIN1, H2BC9, HTR2B, IFNAR2, IL17RA, IL2RA, ITGB5, LIPE, MAPK1, MAPK9, NDUFB9, NDUFS4, OR6F1, PIP4K2B, PLCB3, POLR3H, PPIL1, PSEN1, SH3GL2, TJP1, ZNF274
Column: bt-30-1-98-supple2.xlsx-KEGG_pathways-Unnamed_119

Genes (28): ACP5, CBL, EPHA4, FGF23, GH1, GRIN2A, H2BC17, IL22RA1, MAD2L2, MAPK10, MICA, MKNK2, NDUFB3, NDUFB7, NDUFS5, NTRK2, OPRM1, OR2M5, PLCB4, POLR2J3, REST, SDC3, SF3B6, SHC4, SMAP1, SRC, WASF2, WNT8A
Column: bt-30-1-98-supple2.xlsx-KEGG_pathways-Unnamed_120

Paper: PMC8724844 (part 5 of 138)
